Paper: PMC6718454
Gene lists read by software from the paper's tables and supplementary files (Rummagene). Names were converted to human gene symbols, whatever the organism studied; row order is not kept.

Column: Table_1.DOCX-0-Protein
Caption: M is negatively associated with telomere length. The results are outlined in detail in **Supplementary Table 1**  Click here for additional data file
Genes (5): CXCL1, OSM, CD40, CX3CL1, MMP10
